Paper: PMC4627201
Source: Rummagene, which extracts columns of genes from supplementary tables. Genes are given as human symbols even where the study used another organism, and not in the table's order.

Column: ANS0972-7531-22-217.nxml--Unnamed_0; ANS0972-7531-22-217.nxml--Gene
Caption: exclusion of several trios and therefore leads to reduced sample size in TDT analysis (**Table 2**)  TDT association analysisSLC6A3DBHDRD4DRD5HTR1BSLC6A4
Genes (6): SLC6A3 DBH HTR1B DRD4 DRD5 SLC6A4
